Paper: PMC7310562 (part 1 of 6)
Source: Rummagene, which extracts columns of genes from supplementary tables. Genes are given as human symbols even where the study used another organism, and not in the table's order.

Column: 12862_2020_1633_MOESM1_ESM.xlsx-Table_S5-Human
Caption: data across multiple brain regions downloaded from the Allen Brain Atlas [24, 25] (Table **1**)  Additional file 1: Supplementary Tables S1–S12
Genes (333): ZNF443 PIGP LACRT TAS2R13 CD2 WASHC3 KRTAP20-1 ZNF324B KRT18 TMEM167A ADAM28 ARHGEF37 RFPL3 KRABD5 PCDH12 C1QTNF7 FUCA1 ALDH8A1 GUCA1C N4BP1 HNF4G ZNF653 OR4C3 MOGAT1 IL13RA2 FSHR ARL3 SLC17A8 TAS2R20 SIGLEC11 NOLC1 ACAA1 CXCL2 PRKD3 ZFAND4 ZSWIM1 ARMCX2 PF4 OR10W1 HAPLN4 SLC16A10 LYZL4 RRP36 THAP11 BSPRY SH3PXD2B RUFY4 ALKBH1 FKBP9 MANBA TMEM67 NOCT MYL1 OR56B1 INKA1 CXCL5 DNAAF1 P3H2 UBLCP1 BRK1 TYW1B DAW1 SLC4A10 RAB8A HSPB3 OR6N2 TTPA RIGI LINGO4 EFNA2 ZNF282 MUC1 PCDH11Y WFDC9 FN3KRP UPK3B VPS37A POTEE ANXA2R SERPING1 ASCL3 THAP3 YY2 TAS2R19 YJU2 APOL5 SLC7A9 RAMP2 CCDC88C BLOC1S4 PRKAA2 TEX55 FBXW12 DNASE1L3 HMGN2 UBE2Q2 IL18 CSH1 KIF2B ZNF768 TEKT1 PEX7 OR4K17 HTN1 CD177 MSTN FMO4 SOX8 ZNF83 ARHGDIA CRIPTO TSGA10 SIRT6 TRIM38 SLC35B2 CIART SPACA1 RNF40 TERB2 BRME1 ARHGEF35 FCRL3 TAS2R3 IRF2BP1 GUCA2A CFAP69 THUMPD3 BAHD1 NPAS1 ZNF384 EDN1 PROP1 SPDYE1 LRRC34 DTX2 ZNF574 ZNF497 CCDC191 OR10G8 KRT71 HCRTR1 NCR2 ZBBX SPATA2 ZNF142 SERTAD2 EREG SSTR5 ATF1 OR2AK2 USP9Y ACSM6 RAB35 TFG ROPN1L UBD PCOLCE TASL ESS2 CORO7 RGS22 GPR148 LSM14B OR13C3 SNAP29 FIZ1 CALCA MED19 CLEC4G ADRB2 MIF4GD CRCT1 TINAG KRTAP2-4 APOL2 GYPA S100A12 OR2K2 SLC38A5 EIF4ENIF1 MED11 PPIH VDAC1 CATSPERE CTU1 CD38 SH2D3C USH1C HAX1 SHCBP1L DDX3Y POU5F1 CLHC1 MANEAL MEDAG CIMAP3 RPGR CASR RNF208 RNF39 MS4A2 YBX3 PLN PCDHB8 SPATA24 DHDH NLGN4Y CHRNA9 SMCR8 H4C4 POLR1B GTF3C6 ARPC1A LRRTM4 NAALADL2 PPIC EFHD1 PRTN3 ART1 SAMD10 EXOC8 FBXL13 DRC1 RAP1B HBZ KCNK9 RNPC3 RNF25 DHX57 RBPMS GPR35 FTL TNNI3K RNF148 SPRR2A SLC26A8 OR51B4 DKK3 NME9 CCN1 GLMP C1orf87 PABPC3 MAGEA12 PRKN AHI1 FCHO1 TFIP11 UGT3A1 KIAA0513 ACAP2 RFLNA MRPL43 OPRM1 PROK1 SNX29 RAD1 TARBP1 TAF6 RYR3 ZNF444 OR2G2 ENAM CFHR2 PRR19 SCN1A TMSB4Y ZNF2 LRAT TSHB ZC3H3 FHL3 BLOC1S1 ARMC2 ULK4 POLE4 ACSM2B NOL6 SPATA4 TSLIG3B EIF4B ZNF324 ATAD3C GARIN1B EIF1B ECM2 FCRL2 SMIM11 RBFOX1 NFKBIZ RLN2 LRRC71 PABIR3 SPAG6 NHLRC2 KAT5 SLC38A6 URGCP VN1R3 C8orf34 IKZF2 MUC20 SLC25A44 CFAP44 TPI1 ZNF233 NUDT16 TAS2R14 WDR49 DNTTIP1 SLC9C2 CAVIN3 CHRDL2 TRIAP1 FOXRED2 COX20 C5orf46 UBE2L3 STYXL1 MEPCE NDUFS8 CFAP206 MCF2 OAZ2 SYNGAP1 PPIL2 CFAP47 OR5AS1 LCE3D MACF1 CIDEB NAT1 COPE

Column: 12862_2020_1633_MOESM1_ESM.xlsx-Table_S5-Macaque
Caption: data across multiple brain regions downloaded from the Allen Brain Atlas [24, 25] (Table **1**)  Additional file 1: Supplementary Tables S1–S12
Genes (24): HTRA1 NAP1L3 GXYLT1 LRCH1 PCNP MLLT6 CILP2 RTF2 CCDC125 ALKBH8 KRT28 BPGM RNF38 MYO7B MTHFD2L DNAJC24 PRDX3 AGPAT2 MYH3 USB1 BCL6B MAFF POU1F1 KLHL31

Column: 12862_2020_1633_MOESM1_ESM.xlsx-Table_S6-HIP
Caption: data across multiple brain regions downloaded from the Allen Brain Atlas [24, 25] (Table **1**)  Additional file 1: Supplementary Tables S1–S12
Genes (148): TPPP MAP7 SOX11 ARHGAP11A CPNE6 CDC20 NCAPG MYRF RANBP3L DCX H3C12 TMEM144 SPARCL1 ZNF300 HSPB8 NEUROG2 PLAAT3 WIF1 H2AC16 TMEM63A H4C13 DACT1 MSTN RGS4 NUSAP1 MICAL2 F2R CARNS1 CHRNA5 GDA SLC14A1 SYNE2 RYR2 KIF11 H3C2 CXCR4 CREG2 LRRC55 CABLES1 GABRA4 RPH3A PDYN DOCK5 RPS15A GAS2L3 DOCK10 CENPF TOP2A TUBA4A TPX2 H2BC14 LGI3 CDON LMNB1 MKI67 PLEKHB1 FOXD4L3 CNTNAP1 TPD52L1 ASPA BCAS1 PPP4R4 ST8SIA2 IGSF3 PYGM H3C1 SNCAIP CKS2 PLA2G5 SPX H3C11 MAL GPR37L1 CNDP1 WEE1 RAPGEF4 P2RX7 GJB6 GLDN OPALIN H2BC3 VASH2 CDK1 GRAMD2B EPHA3 CHEK1 HLF TMSB15A DTL GPR158 SLCO1A2 SLCO5A1 CCNB2 MAG THBS1 EVI2A NCEH1 KNL1 H1-5 H3C3 MT1G RRM2 MT1M FBXO5 SPOCK3 SLC25A18 TTR ENPP2 SNAI2 GABRA1 S100B UHRF1 EFEMP1 DLGAP5 EPB41 KCNH1 FGF1 ANO3 IQGAP2 PAQR6 ETNPPL EZH2 PADI2 ISLR2 BUB1 TKTL1 SLC39A12 PRUNE2 AQP1 IFIT3 PACSIN1 KCNAB2 EOMES MOG SLC12A5 ALDH1A1 GREM1 PRKCG CA2 SCN2B H3C10 ADAMTS3 NEIL3 TFAP2C PBK CAMK2A KLK6 NKAIN1

Column: 12862_2020_1633_MOESM1_ESM.xlsx-Table_S6-Unnamed_1
Caption: data across multiple brain regions downloaded from the Allen Brain Atlas [24, 25] (Table **1**)  Additional file 1: Supplementary Tables S1–S12
Genes (6): GIP KIZ SET ZNF175 ARID3A CLK1

Column: 12862_2020_1633_MOESM1_ESM.xlsx-Table_S6-STR
Caption: data across multiple brain regions downloaded from the Allen Brain Atlas [24, 25] (Table **1**)  Additional file 1: Supplementary Tables S1–S12
Genes (149): DAAM2 GPR52 EZH2 AQP4 TMSB15A FLRT3 H3C11 H4C13 NUSAP1 MT1M GPR37 H2BC5 ZNF385B HLF PRUNE2 H3C10 ACVR2A TPX2 TMEM63A ANKRD34B CARNS1 PLAAT3 PADI2 NKAIN1 H2BC14 HTR2C PLEKHB1 TSHZ2 NCEH1 CNDP1 RNASE1 HSPB8 F2R GREM1 GSN ABCA8 COBL H3C12 SLCO5A1 MCTP1 MAG DCX ANO3 RANBP3L AQP1 LMNB1 EVI2B ALDH1A1 TUBA4A SYNJ2 LGI3 ELAVL4 QRFPR LPAR1 TMBIM1 ISL1 MRO CA2 HRH3 DLX1 TOP2A WIF1 OPALIN FGF1 TMEM144 HHIP CABLES1 POPDC3 SCN4B VASH2 SEMA4D UGT8 DLX2 HTR4 HLA-DPA1 H3C3 CNTN5 MGST1 GLDN DRAXIN GPR158 EBF1 EFEMP1 H2BC3 ETNPPL SNAI2 ZNF300 DOK4 GAS2L3 P2RX7 FAXDC2 SELENOP H3C1 IFIT3 KCNJ10 MT1G TPPP3 PMP22 S100B APOD ENPP2 RASD2 AGT MAL NFATC2 ARAP2 FDXACB1 CERCAM PYGM EFHD1 BRS3 SPARCL1 FOXP2 H2AC16 ST8SIA2 SLCO1A2 GJB6 SOX11 CPM MYRF CD22 DOCK5 EVI2A CDHR1 H1-5 RND3 EYA1 SLC14A1 ASPA BCAS1 PTGDS CD24 GFAP TNFSF10 GRAMD2B CD9 MKI67 SLC44A5 CLDN11 PREX2 CNTNAP1 TESPA1 IFIT1 GGTA1 MOG KLK6 SCN2B CHRNA5 CD74

Column: 12862_2020_1633_MOESM1_ESM.xlsx-Table_S6-Unnamed_3
Caption: data across multiple brain regions downloaded from the Allen Brain Atlas [24, 25] (Table **1**)  Additional file 1: Supplementary Tables S1–S12
Genes (87): PRKACB PDCD10 COX19 BTRC TMEM108 CYP3A4 ADGRA3 ADD1 SET NTPCR RHBDL1 ADGB MAST2 ERLEC1 ANKLE2 CNTLN GALNT3 LINS1 RNF34 ZNF501 U2SURP MRPS18B UBE2D3 FRK NR1H4 NINJ2 GIP EHBP1 SCN11A PLA2G4F SECISBP2 ELF5 MATN4 ABHD5 KLLN LRCH3 ARL14 KANK4 KIZ CCDC51 FHL5 NAXD MIEF1 DCLK2 TTC27 EIF1 PLD4 WDR11 FZD3 CRH ICMT LIN9 SEC22A HACD3 FAM133B POLR1C GKN2 CDA NAIF1 ACOT6 CAPN15 RNASE11 ZFYVE9 IGLL1 NKX3-1 HS1BP3 PALM KDM4A PAAF1 ANAPC5 CHAC2 MDK CLK1 WDR37 SH2D1B INSRR TMEM175 TMTC1 ITK LEMD3 INKA2 ZNF202 TFPT MORN1 HHLA1 EPHA5 ITPR2

Column: 12862_2020_1633_MOESM1_ESM.xlsx-Table_S6-ACC
Caption: data across multiple brain regions downloaded from the Allen Brain Atlas [24, 25] (Table **1**)  Additional file 1: Supplementary Tables S1–S12
Genes (218): NKAIN1 GRAMD2B DCX ZNF627 FXYD1 GDA GPR26 SLC12A5 PCDH20 GASK1B DGKB NEUROG2 NEFL DAAM2 CLDN10 DOCK10 CREG2 ADHFE1 GLDN NCEH1 SOX11 EPB41L4B HLF CX3CL1 SRGAP1 NTS PLAAT3 AQP4 HTR2A HHIP SLC30A3 ARHGAP11A PTGDS TRHDE AK5 KCNA1 DTNA SCN2B PMP2 NRGN F2R SLC25A18 KCNIP4 TUBA4A PADI2 FGFR3 BACH2 MT1G SLCO1C1 PLA2G5 STEAP2 CD24 PRUNE2 TMBIM1 CSRP2 AGT RASGRF1 CA2 SV2B H3C2 RASGRF2 GAD2 H2BC14 RAI14 NRM S100B ZNF483 GRIN2A SPARCL1 PYGM CXCL14 PVALB OPALIN MAP3K5 IGSF3 CD74 H3C3 CNDP1 ATP13A4 MYO5B DRAXIN TOP2A TSPAN18 CABLES1 H2AC16 NUSAP1 KCNJ10 SMIM43 CDON ALDOC CLMP GPR37L1 SYTL2 MT1M ALDH1A1 RAB27B GFAP SLC15A2 EZH2 MAL ENPP2 NCAPG RGS4 MYCN TMEM63A TKTL1 NRIP3 CA11 KCNK1 OXR1 TSPAN2 NEBL FGF1 SLC7A11 TPPP H1-5 SKAP2 VXN RAPGEF4 RERG SLC4A4 SIRPA LGI3 CHRNA5 H3C11 GPR158 MFAP3L PLEKHB1 ZNF300 LMNB1 HSD17B6 CNTNAP1 GPC5 SLCO5A1 EFEMP1 ST8SIA2 TMEM144 SCRG1 EDNRB PDE7B LPAR1 MAG MGST1 DOCK5 SERPINF1 DYNLT1 PLP1 WIF1 AQP1 H3C10 TMSB15A DUSP4 HLA-DPA1 SLCO1A2 NPTX1 IFIT1 RANBP3L ARHGAP26 TPPP3 CPNE6 BCL11B H4C13 PCSK1 ACSL6 GJB6 H3C12 P2RX7 GABRA1 CADPS2 SPX TMEM131L TGFBR1 ACBD7 KCNH1 VASH2 DACT1 CDH9 EPB41 HSPA2 CARNS1 SEMA3C H2BC3 PACSIN1 MACROH2A2 SLC35F2 PAQR6 EVI2A MCHR2 RXFP1 FDXACB1 RPH3A NPR3 NEUROD1 KLK6 CYP46A1 SLA ATP11C ANO3 MOG PRKCG CAMK2A TESPA1 RASD2 HSPB8 KLHL1 N4BP2 SYNE2 COBL APOE MICAL2 MT3 ISLR2 SLC39A12 PPP4R4 FAT4 ETNPPL ASPA MRO

Column: 12862_2020_1633_MOESM1_ESM.xlsx-Table_S6-Unnamed_5
Caption: data across multiple brain regions downloaded from the Allen Brain Atlas [24, 25] (Table **1**)  Additional file 1: Supplementary Tables S1–S12
Genes (5): SH2D1B IGLL1 TCFL5 LRCH3 KIZ

Column: 12862_2020_1633_MOESM1_ESM.xlsx-Table_S6-AMY
Caption: data across multiple brain regions downloaded from the Allen Brain Atlas [24, 25] (Table **1**)  Additional file 1: Supplementary Tables S1–S12
Genes (144): H3C11 APOD MAP7 GFAP KLK6 DTL TMSB15A GDA MAP3K5 EOMES TSPAN2 DLGAP5 IQGAP2 SLC17A7 H3C7 H3C10 SLCO1A2 RNASE1 P2RX7 UGT8 IFIT1 PYGM UHRF1 CARNS1 H2BC14 DOCK10 MAL GPR37L1 TPX2 ARHGAP11A EPHA3 DLX5 TUBA4A CA2 TMEM144 F2R ZNF300 SPX EVI2A DLX2 PPP4R4 ASPM CCNB2 CENPF WEE1 CHRNA5 CNDP1 KIF20A TMEM63A PTGDS HHIP DCX SPARCL1 SFRP1 TSPAN18 GRAMD2B PLEKHB1 CLDN11 ASCL1 FDXACB1 MAG NEIL3 KIF15 POPDC3 GAS2L3 PBK RGS4 PADI2 PRKCG NKAIN1 SKA3 HSD17B6 H2BC3 BCAS1 RRM2 H4C13 MICAL2 S100B MKI67 NCAPG CDC20 CDK1 EFEMP1 ST8SIA2 H1-5 MOG NUSAP1 H1-1 KIF11 SYNE2 CENPU H3C2 LMNB1 ASPA MT1G KCTD4 H3C12 SOX11 ENPP2 TLR4 GJB6 ANO3 LOX DOCK5 CD24 ALDH1A1 HSPB8 ALDOC CHEK1 AGT KNL1 SLC14A1 WIF1 PLK1 BUB1B EZH2 TOP2A FGF1 TMEM131L H3C3 LGI3 AQP4 HLA-DPA1 PRUNE2 HLF NEUROG2 RANBP3L PACSIN1 IFIT3 LIPG OPALIN GLDN ETNPPL H3C1 NCEH1 SLCO5A1 CNTNAP1 MT1M SCN2B BUB1 FBXO5 RAPGEF4 H2AC16 DAAM2

Column: 12862_2020_1633_MOESM1_ESM.xlsx-Table_S6-V1C
Caption: data across multiple brain regions downloaded from the Allen Brain Atlas [24, 25] (Table **1**)  Additional file 1: Supplementary Tables S1–S12
Genes (222): PPP4R4 TMSB15A SOX5 CCBE1 PLP1 MYCN SLC39A12 CAMK1G PAQR6 ARHGAP10 DACT1 TMEM63A NEUROD6 CADPS2 GPC5 KCNJ10 ISLR2 SOX11 MOG ZNF300 KCNA1 MBP RANBP3L MYO5B NPR3 MGST1 CXCL14 FAT4 KCNIP4 VXN ENPP5 CSRP1 GFAP BCAS1 PVALB SV2B MT1M MCHR2 PTGDS DGKB CAMK2A IL17RD CNDP1 PARM1 AQP4 TSPAN18 SLCO5A1 RGS4 SNAI2 CA2 HTR2A CRHBP DRAXIN ANO3 NUSAP1 TPD52L1 GJB6 SELENOP S100B VASH2 LMNB1 MAG PRUNE2 NIPAL3 CPNE9 SEMA3C EPB41L4B SPOCK2 KLK6 RCAN2 CREG2 RAI14 BCL11B SLC12A5 SERPINF1 FGF1 H1-5 RAPGEF4 ALDOC HLF SLC4A4 SYNE2 CSRP2 H3C3 CABLES1 SLC25A18 PLA2G5 GRAMD2B CD24 CNTNAP1 ACSL6 SCN2B GAD2 DYNLT1 PMP2 ARHGAP11A ST8SIA2 KCNS2 ETNPPL NIPAL2 NCAPG RASGRF1 MT3 HSPA2 H4C13 OPALIN GABRA1 GRIN2A TMEM38A NALCN MAP3K5 PACSIN1 RASGRF2 TPPP SIRPA GPR37L1 GLRA2 CHN1 PYGM TUBA4A NRM CALB1 GCNT4 LAMP5 EVI2A ACBD7 WNT7B H3C12 ENPP2 TOP2A EGR3 NRGN PADI2 ZNF483 HHIP PDK3 ME1 PCSK1 ALDH1A1 PIP5K1B ZMAT4 NRIP3 BACH2 SLC35F2 PLEKHB1 P2RX7 HSD17B6 DCX H3C11 NRXN3 PTPRR VAMP1 KCNH1 KCNC2 H2AC16 MFAP3L PDE7B GYG1 CIT WIF1 AGT RXFP1 H2BC3 GLDN NEUROG2 OXR1 PAPPA2 SLCO1A2 H2BC14 NKAIN1 EZH2 RERG CX3CL1 SRGAP1 LGI3 MAL ST8SIA3 APOD GDA TSPAN2 EFHD1 FDXACB1 SCRG1 IFIT1 ASPA UGT8 RSPO3 NCEH1 CLDN10 SPARCL1 MT1G DAAM2 FRMD3 SLN KLHL1 TPPP3 CYP46A1 LPL F2R SPOCK3 TESPA1 HTR1B AK5 RPH3A STEAP2 CARNS1 HSPB8 CLU TMEM144 SCN1B TRHDE COBL GASK1B CCK EFEMP1 SMIM43 SLC30A3 RASD2 SLA POPDC3 H3C10 GPR158

Column: 12862_2020_1633_MOESM1_ESM.xlsx-Table_S6-Unnamed_9
Caption: data across multiple brain regions downloaded from the Allen Brain Atlas [24, 25] (Table **1**)  Additional file 1: Supplementary Tables S1–S12
Genes (16): SYT14 KIZ GIP SH2D1B NINJ2 CDH26 KLLN FUT6 ANKRD13C LY96 ITPR2 LRCH3 IGLL1 TMTC1 PAAF1 NR1H4

Column: 12862_2020_1633_MOESM1_ESM.xlsx-Table_S7-DEGs
Caption: data across multiple brain regions downloaded from the Allen Brain Atlas [24, 25] (Table **1**)  Additional file 1: Supplementary Tables S1–S12
Genes (19): GPR37L1 MT3 HTR2A TPD52L1 DACT1 CD24 PTPRR EZH2 WNT7B F2R FGF1 AGT MAP3K5 CX3CL1 IL17RD RASGRF2 P2RX7 RGS4 RASGRF1

Column: 12862_2020_1633_MOESM1_ESM.xlsx-Table_S7-DNBs
Caption: data across multiple brain regions downloaded from the Allen Brain Atlas [24, 25] (Table **1**)  Additional file 1: Supplementary Tables S1–S12
Genes (15): CRIPTO HCRTR1 OPRM1 EREG CHRNA9 CASR RAP1B IL18 FSHR EDN1 MUC20 ADRB2 PROK1 MSTN FCRL3

Column: 12862_2020_1633_MOESM1_ESM.xlsx-Table_S8-Unnamed_1
Caption: data across multiple brain regions downloaded from the Allen Brain Atlas [24, 25] (Table **1**)  Additional file 1: Supplementary Tables S1–S12
Genes (2400): DNAJC8 SRFBP1 GPX7 GGT7 ITGA8 CDK6 SMARCB1 DOC2B MLEC MMUT CDC14A RFX4 AAK1 H2BC3 CHN1 RASL10B NCBP2 PRDX3 TNFRSF10B CCNB1IP1 UBE2J1 DIAPH3 COL9A1 THAP9 ID4 TNR GCSAM CNTFR SLC2A13 NECTIN3 THRB ADCK1 NFYB KLC4 LRRC61 BIRC5 MTFR1 PRPF4 TTLL3 TNPO1 PLAAT5 MED28 MAPK8 CDK14 NAF1 DLX1 TIMP2 TES PDE8B GPHN CNKSR2 MRPL42 ANLN ZBTB43 LSM5 SLC22A4 MFSD11 DCAF16 LTO1 PAWR DPH5 SOCS4 CD109 NDRG2 POLE2 MITF LYNX1 RGS22 RAB11FIP2 TPMT DZIP1 MAN2B2 HBS1L H1-1 ELAVL2 DDX39A CFAP57 NPY2R PTGFRN SEPSECS KLHL7 AGAP2 CSE1L PGCKA1 PLCD3 SDC2 PSMB5 TRAIP GPC6 CHTF8 GPR160 ZZZ3 TBC1D15 MPPE1 EFTUD2 ZNF74 BBS5 TSPO RRM2 XPO5 RAPGEFL1 WDR59 PON2 SPATA18 KCNF1 CHST7 S100A8 DLD NFKB1 PSD3 LPCAT2 CKAP2 PDE3B ABCG8 HPS4 VSTM2L PTK2B TLCD1 FUNDC1 CFLAR UXT CNTN5 GALNT7 SMC5 ACSL1 IFIT2 POLD1 ANTXR2 GMPS DNAJB9 UBTD2 HBE1 THBD U2AF1 HNF4G SGPP2 SLC19A3 HCRTR1 ZNF618 KLHL25 RYR2 DDX50 MAGOH MCM5 RPUSD2 TBC1D24 RPL15 KLHDC8B CDC34 RASAL1 TAP2 RDH10 CSNK1G3 TMEM106B DRC5 CNR1 IGSF11 CCDC134 PCNX2 IGHMBP2 DAPK1 SLITRK1 HIC1 LPCAT4 CDC27 NOAZFP ABCA8 SLC39A14 CD74 ABCA9 ADAMTS6 ATP5MG NRG4 TMEM59 EML5 ITCH TNFRSF19 ABRA STK11 PPM1J MAP2K5 ITGA3 STRN3 APP CMAS SREK1IP1 URI1 TRIM3 SLITRK2 METTL17 SEZ6L2 APPBP2 DRD4 H1-3 DST NGFR NTHL1 CHST10 GPR153 ALCAM KDM5B F2RL2 TAOK3 VAMP2 PRODH2 HCN1 SKA3 RAD51C ZCRB1 TEX30 TXNL4A SDC3 PRKCB RGS4 EPB41L4B PGM5 MAGI2 LZTR1 KLK7 SMPD1 PRKCG MTFMT STK38L HMX1 LCP2 PARS2 TCF20 SRGAP3 RABL2B INHBA FBXO7 KCND2 SLC16A1 TXLNG PHB2 ADRA1D DSTYK IPO11 ZNRF1 CYGB RCAN2 HEPACAM ARL5B NCK1 POLD3 PIK3C2G APBB1IP FBXO32 ANKS1B OGDHL METTL18 SVIL SLC38A9 AP3M1 DHX8 TNK2 MDGA2 GTPBP10 PDK1 PRELID2 MKLN1 FKBP4 PTAFR CCNA1 GNPDA2 PRMT2 ZDHHC24 SHB ALOX5 NBAS PARP12 CACNA1I ARFGEF3 OSGEPL1 MCMBP KIF1C JPH1 STAU2 SLC13A3 ADCY5 LONP2 LDLR PHKA2 ARHGAP36 KY TAPBP LYAR ZFYVE27 SLC4A7 APOE CTSA UBXN4 ABCA5 DPH6 CEP192 DEPDC1 NUDCD2 ITGA9 KIF11 DCAF15 B4GALNT1 NADK2 LRP3 SLC24A3 SCAF11 RFWD3 KLF16 OSTF1 SDHAF3 DCBLD2 RHOBTB3 SOBP PUS3 TRAPPC6A CAPZA2 B4GALT5 EIF3B TGFA CCKAR TRPM3 CHRNA5 CYSLTR1 ZDHHC14 MTDH DEF8 ZNF740 DPY19L3 TRAF5 VTI1A TTF2 TSPAN9 CNTN4 PRIM2 PRC1 CX3CL1 IMPDH1 CENPH CBX3 FGF4 SFXN4 FXR1 NFIB LILRA1 USP1 CDK4 EMX2 IPO5 DPP9 MDGA1 ARHGEF7 TAFA1 SNX31 H2AC8 CPLX2 EPHA5 TOP1 LIMS2 FUBP1 XPR1 PES1 ERO1A PLAC8 TMEM121 MGLL FDFT1 CDC6 ETFDH SLC20A1 RUNX3 APCDD1 PRSS54 PIK3AP1 TDRD6 NLGN3 GRPR MSH5 CLIP4 MGAT4A MDM4 IPO9 PPFIBP2 KIF4A NCDN PPP4R3B GCGR GPBP1 ANAPC16 APC STAG1 IGF2BP3 DLGAP1 TMEM144 IGF1 CAPN10 KCNJ16 NT5DC1 PI3 RPF1 STMN2 FBXO5 MEX3C SLC12A5 HAPLN1 SINHCAF AZI2 UACA LSAMP TRIM50 PMAIP1 JPH3 UBE2T NGLY1 PRSS33 MAVS TSEN54 EEIG1 SRSF11 CST6 RNF125 SNAP91 ZRANB3 NME4 SEMA4A MPLKIP TNFAIP8 NFYA TYR RPLP0 HECTD3 ELAVL4 CDC5L SMUG1 BRCA2 TMEM59L RBM19 TMEM120B NRXN3 ATM CBX6 CISH CCNT2 FASTKD2 ALG10 HNRNPF ZSCAN12 SFRP4 FHL5 CCDC60 ATP13A4 TGIF2 NDE1 SPTLC2 MTBP CSNK2B SZT2 IFT80 NHLH1 SCYL1 SLC25A14 ARL6IP4 LONP1 RRM1 PIK3CG MCM7 SLC18A3 ITM2A ZNF664 CHAF1A SLCO1A2 CRTAC1 GLIPR1 CYB5R3 SERPINB6 NUCKS1 ARF4 TLN2 CSAD AKT2 GABRA1 HMGA2 DLGAP5 CCND2 SMIM43 MRTFB CNTNAP5 AP4S1 KLHL14 ABHD10 CACNA1D BRWD1 RANGAP1 CLIC6 MAST2 DACH1 PEX13 PKP4 GUCY1A2 LCLAT1 FKBP5 CAV1 INSM2 MGST1 ACSF2 TMEM38B BTG3 CALN1 SMIM12 ACLY THG1L LHX9 CRACDL SV2B IER2 TANK RSPH10B SCN4A TFDP2 NAGS SRSF1 CDK1 FGD6 YWHAQ ACTL6A PKNOX2 GPATCH4 PIH1D1 NOC2L LLGL1 SYT16 ADH5 GDPD3 DNAJC1 ERBIN DHTKD1 GPC3 HBP1 NUF2 NMD3 KPNA3 COL2A1 ZNF738 ATP1B1 CBFB SMC2 PARPBP CDK2 METTL16 RCN2 NXNL2 RAB27B DNER ERH PFDN2 ESYT2 ZNF213 MND1 SHISA7 PLEKHO2 GPC5 HIRA KCNJ13 SLC60A1 PLLP MSH2 ME1 RASL10A RGS14 SLC9A9 NUFIP1 LBH FANCB CRB2 FERMT1 USP28 SLC38A10 TPM3 GRIA4 HERC1 SOX3 PIF1 ITGB5 ZDHHC20 TICAM2 TRIR JADE1 GPC2 STIM2 MYNN TNPO3 RBPJ TBXAS1 AATF OSMR MOCS3 LRCH2 KDM3A RBM38 ZMIZ2 SHMT2 PPM1F SLC31A1 METTL21A REC8 RHBDL1 TFAM HRH1 BRCA1 MAP1A RASD2 COX16 UBXN1 ITGA5 PILRB PSME4 CLSPN ESCO1 KRIT1 BRSK1 RAB4A TMEM135 AKAP7 SYNE3 E2F7 JAZF1 BRD8 CHST2 POLR2C PGM2L1 STT3B CELF4 SCAMP5 PNPO CDIN1 ZNF652 KIF5B SOX6 PCID2 IL17RB TAS2R3 GTF3C3 POLQ KCTD15 DDX59 FGFR1 RBBP8 DCDC2 GART ALDH5A1 ZBTB11 LINGO1 GJD3 EXOG BOC ARHGAP26 SLC4A10 LTV1 ICMT CDON INTS12 TAF5L H3C4 NOC3L NPY ZC3HAV1L CHURC1 TGFBR1 ITGB3BP RTN1 GDA LMO4 LUC7L EXD1 TACR1 AGFG1 SDE2 DNTTIP1 SETBP1 STS TMEM151A MAPRE2 MICALL1 SLC7A4 POLR1D TUBGCP6 CEP250 SORCS2 ELF2 LDHD TNNC2 UBASH3B PIM1 GNL3 RCN1 CAMK1 CDH23 FBXO21 HPCAL4 CFAP263 KDELR2 ONECUT2 TFEC ANGPT1 GYPA BAZ1A TPT1 EID1 PLAAT1 RNF13 THOC6 RBMS1 TTC13 ZMYM1 ILF3 RNF31 RP2 KNTC1 PRR16 DNAJC9 SRSF5 ABCD2 DOP1B ADGRL1 CPT1A LRRC23 MOXD1 SIDT1 PARVA FAM216B HTR1A DKK1 HCN2 PPIL3 PSMD2 DNAJC21 TMED3 ZKSCAN4 PIK3CB PEX2 IGF1R BEND4 GALK1 BMP8A GBP1 LSM4 FKBP14 PRKAA2 ZNF219 SEMA6B CEP44 VWA3A KCNC4 GLDN GPATCH3 CHI3L1 N4BP2 SIDT2 ZNF709 LRIG3 HSPA4 ZNF253 GOLGA3 CDC20B SND1 CHODL CACNA1B NIBAN2 UHRF1 VGLL4 PATJ PPM1B MYCN SETD4 OTX2 PAPPA2 NUP37 RAB36 HAND1 BBOX1 DZANK1 CNBP PROX1 DNMBP EHD3 NCAPD3 FAM163A BTN3A3 TEK NEUROG1 SLC9A7 LHX5 USP37 MED30 DMC1 ENTPD3 GAS1 AOAH KDM5A IRX3 NAA16 GRIN3A SLC22A23 ERCC8 OPRD1 MRPL22 ART5 EIF3H SYNJ1 TNFAIP2 MPV17 KIF13A ARPP21 SPATS2L TNNT2 FLT4 PKIB DLK1 HEATR1 SCN3B RFC5 IQUB CDKN2AIP RPA2 HIVEP2 ZBTB3 GFI1B ATP5PB TGS1 RNF220 NAP1L1 INTS6 SVBP TRIO CNNM1 PPP1R12C ZNF44 SIKE1 WFIKKN1 EVI5L FOXA2 IMMT ZNF646 SLC1A4 MKI67 EIF4EBP1 FNTB MAF TYMP LSM6 CDC23 MBLAC2 CDCA3 QRFPR EZR CENPK GCLC CD86 CLIC1 SLC39A13 REEP3 WNT7B CD46 TRO MTURN TMEM67 GFAP DMAC2 CITED4 AP3B2 MPO IL2RG GIT2 ABHD13 NUP93 NUP133 ALDH2 NEK4 HAUS5 UBP1 LRCH1 GALNT10 RIT1 PSTPIP2 CDS1 FAM110B PGM2 ITGA2 PSMD5 TLCD4 GGCT ZNF277 EZH1 CCNYL1 UGT8 RECQL4 MAPK8IP1 BLM RAD21 TRMT5 TRIP6 SEC24A PTCHD1 RALYL CDH1 GPATCH2 LNX1 TTC38 PTH1R CMTR2 CDKL1 ANKRD6 AKAP19 TXLNA EXO1 CST2 JAK1 SLC66A3 PRMT6 MYOZ3 PCNP MAK PRKG1 GXYLT1 EIF3L DHX33 SLC47A2 TRAM2 TUBB PRLR ATP2B2 CCDC87 INHBB TPPP PPP2R2C SAMD12 GJC1 GBA2 MAPKAPK5 CACNA1A GALNT15 CD82 ATP6V0E1 NAPB MFSD2A TMX4 LPCAT1 WBP2 CLN6 CHRD TMEM190 MAPKAP1 PPAT SNRPD1 FAM168A NIFK MBTD1 CPNE5 CDR2 FNDC4 SULF1 APH1B KRT77 CHRM1 CNTNAP1 NOC4L SLC12A7 KIF14 NIPBL ANXA2 CENPL CTNNBL1 NPBWR1 RPS27L GHITM DPM2 DR1 MYCT1 SOX5 TMEM54 CMTM4 GNPAT FBXW7 ATCAY VPS8 TEX10 DDX39B H2BC17 FCF1 SERPINB9 HECA BAIAP3 PRKX ANOS1 TMCC3 SYTL2 HPGD KIF1B CYTH1 SF3A3 TFDP1 NUP88 ANTXR1 ZBTB26 BMP1 RAB11FIP4 FGFR2 ENPP2 LACC1 CSPG5 ZNF579 CEP57 ZMYM2 MCM4 SLC6A7 GRAMD2B LZTS2 SCN8A PLEKHG6 TEF LTBP1 GPR135 KIF23 SYF2 PHIP CTIF SORL1 PRR11 CCDC22 XRN2 CBX8 ZNF776 IGFBP2 HIPK3 CASP2 MYBL2 CCNJL ZNF670 CFAP251 BDNF HADHA TOP2A TEAD2 C11orf58 PEG3 DPM1 BCO2 HAUS6 PIK3R2 TMEM145 TMOD2 ODAD4 PLAG1 PREX2 ASPNAT CHST11 TAF13 LOXL1 SMTNL2 CAPG NEK2 SENP1 VCAN CD36 SSRP1 INVS ARRDC3 NEIL3 HCN3 MCF2L2 GNAS VASH2 STOML3 MLH3 BICC1 RAB6B STOM KIF21B NPNT SIX1 KLHL9 HELLS LYPLA1 CCDC136 AS3MT COCH DENND3 FGF14 VWA5A BCR EPHA6 STK38 PTER ACTN2 LACTB2 ANXA5 ZNF793 DPM3 ZNF418 IPO8 CD96 RPS6KA3 NES SSR2 STXBP3 SIK3 GNG11 VTA1 ATP6V0A2 INTS2 DGKB PPP1R3B FGF2 RNF43 VWA5B1 MAGI1 RAP1GAP SNCAIP CYP2E1 TEKT3 CRY2 SPG21 IL1R1 GLRX3 DOC2A C2CD2L H2AJ PPP3CB NPY5R KSR2 AKT1 MAPRE1 ST6GALNAC2 CTHRC1 RYR1 CDC42BPG ZNF516 DNAJC27 ZDHHC13 LRRC7 KLF9 MID1 LNX2 TMEM14C EVL ASAP3 SLIT1 SPTBN1 POLR1H MEAK7 LPL PTPRD ADAM11 LCMT2 CPNE7 TACC1 SMAD5 TMEM209 RNASET2 PRDX4 NOL3 KYAT1 CENPA RIC3 DLL1 VIT PPM1M NIPAL2 NFATC3 ZNF567 MUSK IPO7 DDAH2 KIAA0930 DLGAP4 STX1A FMO3 PCDH17 PHF6 OLA1 TIMM17B MRPL30 TSLIG3C SERPINE2 GNAO1 SHOX2 IVNS1ABP SLC26A7 GABRB1 ARMC1 PAM DNAH11 ELAPOR2 MCM3AP LMAN1 BCL6B RARS2 PRPSAP1 LBX1 SLC5A6 LHX6 PELI2 NAB1 RTN3 SHROOM3 TPBG RNF213 RXFP1 WNT2B ZBTB5 PREX1 AURKA SLC4A5 AXIN2 FZD8 DHX35 FZD10 PPP1R18 MAD2L2 POLDIP3 PDX1 TIFA LIG3 ARK2C PNCK CELF3 AIG1 LRP2BP IGBP1 KDM4C BIRC3 CCDC57 HOPX THUMPD1 E2F8 ANKRD29 GHRL NR5A2 TRIM7 ZWINT AVPR1A FANCI TMEM18 PNMA2 ISY1 SRA1 TMEM175 EPB41L4A RCOR2 EEF2 GREB1 RRP15 DDX18 OXTR ABTB3 TCTN2 PDGFC HINT1 SMARCC1 GPLD1 CDCA2 PATZ1 RNASE2 DGUOK HS2ST1 TRA2B DCAF6 PRKCQ STK3 EPHB1 KLHDC1 H2AC6 TTC23 IL27RA NUP43 CCDC80 TRAK2 DDX24 EML4 DSN1 TBX3 CRHR1 MAOA PHF21B FBXW2 PUM3 HBB HSDL1 WRNIP1 GNAI3 TC2N RPRD1B BTBD3 ZNF821 PCM1 ST8SIA2 SERINC3 RTN4R RPL41 MICAL2 CSDC2 CWF19L1 ZNF503 PLCB3 GRM7 GNB3 VARS1 ZNF552 TUT7 ANKRD10 CLMP OPN3 CKS2 DCAKD TGFB2 TARS3 NTN3 KIAA0040 SPCS3 CLDN1 EGFR ELMOD1 ANP32E SNRPD3 RERGL RPA1 CHDH DRC2 PMS1 KIF21A ZNF160 RUFY1 YIPF5 IQGAP3 CDC42BPA RNPC3 NOL10 CCNB1 HCRT SELENOM NAPEPLD WDR41 IFIT3 ABHD16B TCFL5 PADI2 B3GNT4 MEPCE PLEKHO1 MIB1 HNRNPH3 SYT14 NARS2 DOCK10 TIAM1 SPAG6 SOX21 CDK13 USP39 GADD45A CLSTN1 WAPL DSCAM SLF2 OLFM1 RASSF5 SRP68 CPEB1 TCP11L2 GRK3 SNX33 HES1 IGFBP4 SLC7A3 CAMKK1 SIRPA CCBE1 PCLO MATK RGS9 DEAF1 ACTR3B BECN1 DYNLT5 RANBP3L KBTBD2 AHCYL1 FADS3 RAB3GAP2 PITPNM2 CHCHD3 CEBPG ICE2 GLS2 LAYN MAPK8IP3 IDS CADM2 ITGAL HSD17B4 GCNT2 METTL6 XKRX DIS3L ZC3H7A PCOLCE2 MCM6 AMD1 KIF16B ERI1 LRRC4C SKIDA1 SOSTDC1 AHSA1 SLC25A3 BTG1 PABIR2 ADCYAP1R1 DNAH10 ASPH PLAAT3 MOSMO TAF1C QNG1 RIT2 TAOK2 RHBDL3 ITGB4 CCAR1 VAV3 PRRG4 AP4B1 SLC5A3 IL12A ZNF792 SGCD RBM41 DYNC1I2 HSPA12A KLHL24 GAD2 PHF23 GFRA1 HNRNPLL CACNB2 MAP3K12 PHTF1 WNK3 RASSF4 SPOCK3 NETO1 SLC25A40 GABRG1 ATAT1 DSEL IDI1 DNAH1 KIF3B DPF1 RBM47 CPNE3 SMNDC1 NPHP1 IGF2BP1 KPNA4 SPTY2D1 DHX57 PRPF38B RALGDS BICD1 BET1 SMC4 AFF4 DIO2 SLC41A2 BBS9 PHACTR3 TMEM97 UPF3B KDM1A CAND1 TMEFF2 STK26 OAS2 ESPNL LZTS1 CNTLN ZNF48 COBL ZNF691 ENY2 PTK2 LYZ SNRPB LZTFL1 WDR11 CALD1 DRC11 ASPM ADAT1 WNT3 DDX46 API5 PKN2 RAD23B WEE1 AKR7A3 PPP1R15B RNASEH2A CNTN6 MEGF11 PRKN SNAPC3 ADAM22 PPP4R4 GLRA2 CCDC92 ST6GALNAC6 ENC1 SERINC2 RASGRF1 KIF18A MAML3 VIM PITRM1 AKAP6 CRTAP PNOC ZBTB33 BMAL2 PRKCSH TLR10 ADAMTS9 MPZL2 EMC10 MET PBLD GPR155 RFXAP NOL4 DCLRE1A GEN1 FAM174A NIPA2 BCOR DKC1 PCSK2 MPHOSPH8 DCP2 KPNB1 DCTPP1 MEGF10 CHD1 MYH7B TMEM204 LRRC3 TMEM267 TIPRL ACTR5 SIL1 ABRAXAS1 CADM3 HBEGF NSL1 KCNB2 CCNA2 SLC30A10 CASKIN1 ZNF471 INIP PMPCB TMEM151B SUPT16H RAP1GDS1 PLEKHA5 HOXA13 FECH PKD1 CLN8 ST3GAL5 COPZ1 PHYHIPL KCNMA1 SYT3 RBL1 HPN TTF1 UNC80 ZNF397 MAT2B HIC2 TRPM6 TBC1D10A MBNL3 TSPAN7 AFG2A IPO4 NR2F6 TRIM22 FAR2 RAP2B ZNF420 B4GALT6 RIMBP2 SLC36A1 ARL13B JMJD7-PLA2G4B GEMIN4 ZNF573 GFER TMX1 CGNL1 NEDD1 CCNL2 AKR1A1 CMTM6 PCMTD2 MED20 CPSF2 PLD1 RBM3 ACOT9 SRP72 SLC5A7 TCP1 ATG16L1 RAVER2 DSCAML1 SHC1 ZNF264 IL1B TMEM184C ITPR2 MYRIP TTC39A SUPT4H1 C2CD2 OSBPL5 PDLIM1 DDX20 STK32B SNX2 TBL1XR1 SLC8A1 DENND1B BEND5 JPT1 PAK5 HEMGN TRDN DCLK2 MPHOSPH6 KIAA0513 MAPKAPK3 SLC38A11 ALKBH5 ENOX1 HACD3 ZBTB14 XRCC5 LRCH3 PARM1 ATP13A3 WDR49 GCNT1 AGBL4 SYPL1 UST FAM117A GDI2 MINK1 SERPINI1 CTRL PSG4 REPIN1 KPNA5 ATP2C1 SEMA4G NCAPG TBC1D1 B3GNT5 ALDH1L1 HK1 KCNS2 RBM14 ZNF687 PRR18 TRIM14 PAIP2 ZBTB35 FANK1 ANKRD18A EAF1 ADAMTS10 PRICKLE2 PDIA6 CD93 TOM1L2 S100A16 FANCC TMEM263 SGMS2 GALNT4 RAD1 DYRK3 STYX RFC3 FZD7 MYO5A ZNF451 RABGAP1 ACHE ORMDL3 AGTRAP GTSE1 CCDC177 SGMS1 COL18A1 WNT4 OIP5 SLF1 MOCOS SF3B6 TUB ANO4 TPRG1L ECT2 EPHX1 SERBP1 SLC15A2 PPFIBP1 TENT5C ABCB1 SPC24 MTF2 PLPPR4 RTKN CLK3 ZBTB10 SNN SLC30A7 CCDC149 PPP2R1B PKMYT1 ZNF85 IL1RAP TBC1D31 SP1 SNX13 TNFSF18 CDK5RAP3 TAL1 CCT2 TPCN1 BTAF1 DLG1 HTR2A KLC1 RAPGEF4 TMEM255A MAPKAPK2 MFAP3L FOXD3 NPDC1 NUP155 GLUD1 GNA14 CHST1 MDH1B DPP10 DTNA ANKRD13D PTTG1 ZNF671 DNAH6 TPM1 COL4A6 RSPH1 MAP2K7 EMB ZACN TRPC7 PLSCR4 SKP2 ECHDC1 CPNE8 AGO4 RUNDC1 FLRT3 CD37 FOXQ1 CPSF4 TRAF3IP2 AGA BCCIP NOS1 CDKN2D IER5L H2AC15 MSH6 TRIM65 ITGB8 CHMP3 MYO10 ACBD6 SELL NRGN UBE2G1 NCBP1 BZW2 SPDL1 RMI1 NLGN4X H2AC11 ADAMTS19 FBXL14 SLC25A39 RIOK1 NKRF WTAP CSNK1E ANKRD13B EIF3E NEDD9 SLC6A9 FBL ZNF354A ELK3 DCAF1 STYK1 UCP2 ECHDC3 SMAP2 GRIN1 RBFOX2 POLG FOXM1 SGIP1 TROAP AURKB BUB3 ACO2 EEF1AKMT3 TAF2 DNMT1 CTPS2 SPNS1 ZNF395 ARMCX4 ZMYND11 BACE2 FAM167A PSEN1 SLC19A2 PPP2R5A SYT17 PEBP4 RCOR3 SNX5 TMLHE KIF2C GRM5 SEPHS1 SMG1 PBK ENPP3 IQSEC1 USP51 ZNF326 CLMN APAF1 LIN7A SPAG17 STXBP6 SLIT2 SLC44A3 SLC7A14 SLC4A1 SKAP2 FZD6 IGSF9 NBPF11 ADAMTS16 VPS13B TP53 KIF3C CHRM5 ZNF692 GPC4 RAB31 STK17B LMO3 CPSF3 BOK CGRRF1 MAP7D1 CDC25A FTL CEP135 TOR1B MYO9A KDM4A SH3RF1 KBTBD7 CDKN3 ENPEP NTRK2 MCM10 CEP104 TLR7 UNC5C SP3 ABCE1 CCT7 PIK3IP1 FANCA CSRP2 WDR89 NFIA SLC34A2 ANK3 ABR ITPKA HDAC2 KRTAP5-2 KLHL13 BFSP1 ARID3A CANX TMEM161B SLC4A4 LARS1 CA12 GRIN2A SARAF PPM1A ZNF804B THY1 LIN9 ACAT2 PIGW SCLY ALDOC DLG3 PSD2 SLC37A1 EML1 CCDC3 RAB8B MYT1L SNTB2 SCML1 KCNAB1 NCOA2 CRBN LONRF2 MASP1 ACAT1 SYNE2 TFPI TK1 SHANK2 PSMD6 ECEL1 SGPL1 HJURP AHR STARD7 E2F1 SHISA2 PTPRR NEK10 FST AP3B1 PLOD2 ADGRB3 TSLIG3B KIF5C SLC6A11 ICA1 CORIN RRP12 ATP11C CBX2 LIX1 SMIM8 SFRP1 PRKD3 PLXNC1 MRPS30 NOTCH3 SAXO6 BRPF1 LRPPRC CEP170B PARD6G HSP90B1 SELENOO IL12RB2 MOS CYS1 FAM13A NFKBIZ ATP2B1 NAV2 ACTL6B HAS3 NDST3 TMPO CLIC5 FBXL16 SLC30A4 RTTN MTR RFC1 GRIA1 PIP5K1C NALCN PCNT ASCC3 GPR68 VAMP4 GASK1B TFAP2C CDKL2 CALCRL PRKD1 ATRX SEL1L3 SLC25A10 MCTP1 AP1G2 THAP6 NUMBL F2R RIMS3 SLC38A7 NOL8 ABCA2 NAALAD2 DRC3 SSBP4 VSTM4 L3MBTL1 LARP7 DHPS ZNF20 ETNPPL MAPK1 PAFAH1B3 RSPO2 TMEM117 CCDC91 PIGK PPP6R3 ALX4 TACC3 MICU2 FBXO31 NRBP2 FZD3 LRRC8B TBC1D2B SYNCRIP SLA SECTM1 PDE4DIP NIP7 ZNF587 POC1A LENG8 ADRB1 ARID4B NRXN2 PLXNA2 NUDT12 LBR DCUN1D4 CALU SEZ6 WIPI2 PTP4A2 YJU2B EIF4E UMPS XAF1 FAM107A DUSP16 HMGN4 DNAJA4 ZZEF1 ALKBH8 ENO2 NT5DC3 PPBP MRPL11 CTSB LIAS ABRACL UBLCP1 BCL2 PID1 DNAAF10 CLXN CAMK2N1 SGO1 CCDC59 DPYSL3 FUT4 AK5 BZW1 SESN1 OAT POLA1 PCDH18 PARD6B ZBTB12 PHACTR2 NCAPG2 LHFPL6 CAMK2G DHX32 MGAT1 FBXO22 UTP4 SCN1A AIF1L SLC1A2 ZNF804A ARSK DYNLRB2 ZNF280C MERTK RAB22A SERTM1 ZNF701 MS4A15 FGFR1OP2 WDHD1 FKBP7 BICD2 MCM8 STAT1 ITPKB UBE2C CD9 CDC20 TNIP2 EMX1 TUBD1 GRID1 KANK1 ADAMTS5 ST8SIA3 COG2 DYNC1LI1 AGO3 LIMD2 P3H2 COMMD2 CHAF1B DNAI1 FRMD8 IBSP PDCL SMAD3 OPTN GNL2 PTCD3 ARHGEF28 RTKN2 ZNF92 XYLT2 PRPF40A EFNB2 GOLGB1 SCN2A FSTL5 ADGRG2 CCDC138 GALT TCP10L TTC39C RPRM FGFR3 PIK3R4 PALB2 SAV1 KIF22 TRIM35 NDUFA2 PDE7B SEMA6D SLC6A6 FANCM FGF12 LHFPL5 ADD3 NVL SMPD3 FBXO9 PPFIA2 SLAIN2 EOMES RPRD1A ATP11B TEKT1 ITGB1 LRRTM1 DCLK1 P2RX5 MCTP2 SYNPO WLS GINS3 PVR PIGY PTK7 UBXN10 LGR4 VPS26A JAG2 CXCL11 LDAF1 DOT1L SUV39H2 ZNF81 APLF GHSR ARHGAP19 GALNT12 ZBED8L ZNF681 GAD1 ZNF496 TP53INP2 FMNL1 HOOK1 SPC25 COG1 PDE5A CCNY MORN4 TREM2 CLYBL SDHD BCL6 SLITRK6 CD2AP ELAPOR1 PIP5K1A SMAD4 PPP2R3C YIF1B ARFIP1 SLFN5 MMP24 ARL6IP6 GPX8 ZBTB21 TAMALIN ENDOD1 RAB3B MRPL44 ZMYM4 TUBB1 ZIC2 MSI1 FAM81A ATG4C PARD3 TMEM38A UBA7 SYNPR RASGRP2 PITPNM1 PITPNM3 SYT13 WFDC2 TESK1 ABLIM2 PRPF40B PAQR6 MED17 SENP6 NT5DC2 SLK NFATC2 RIOK3 KRT3 RBBP9 DCAF12 PLBD1 ADCY1 DGKE DLEC1 AK1 DOK5 DOK4 SRSF3 ME3 JPH2 ZNF569 SPTAN1 CAMKK2 OSR1 MRPS14 PLA2G4C RAB3IP SERINC5 PALS1 SLC7A2 ADCY8 SKIL GSTCD HTR4 NAV3 CENPF BACH1 ZNF107 KIF9 INTS8 NONO SH3BP4 EBAG9 DEDD MYLK3 GCOM1 EPB41 RASL11B SLC35E2B CENPI THBS4 ATP8B2 SELENOK CDC45 LMNB2 ATP2B3 PGRMC2 EFNB1 TKTL1 DMRTA1 MATR3 LDHB AGBL2 MMD2 STK24 SLC35E3 MPHOSPH9 AK8 CHEK2 RIMKLB TAPBPL PGM3 ZNF442 OSBPL7 MAD2L1 PSIP1 CIP2A NEU1 CHRM3 NUP160 UBA2 MCL1 EFHB TTL LAPTM4A VSIG10 EIF3D PDE7A PROM1 MRPL35 ERI2 PDE8A RIMKLA LRFN5 FOXN2 LPIN2 EHMT2 YTHDF3 NXPH4 UGDH ETS2 DTL SLC15A4 PLA2G4F SSTR1 SNX25 VHL RIOX2 HSPB8 DGKA NEK7 ANK2 MAPK10 CLOCK RANBP10 TBR1 WFS1 GPSM3 RAP1A DDIT4L
